Paper: PMC4068832
Source: Rummagene, which extracts columns of genes from supplementary tables. Genes are given as human symbols even where the study used another organism, and not in the table's order.

Column: NIHMS467280-supplement-2.xls-Supplementary_Table_1-Supplementary_Table_1_The_42_candidate_genes_and_number_of_SNPs_analyzed_per_gene_with_minor_allele_frequency_of_1_and_greater
Genes (42): ABCB1, ABCC1, ABCC3, ADH1A, AGPAT2, CCDC24, CDA, CMPK1, CYP2E1, CYP3A4, CYP3A5, DCK, GIT1, GSTA1, GSTM1, GSTP1, GSTT1, IL1B, MGST2, MLH1, MPO, MSH2, MSH3, MSH6, NT5C2, P2RX1, PMS2, PTPRS, RRM1, RRM2, RRM2B, SLC22A12, SLC25A37, SLC28A1, SLC28A3, SLC29A1, SLCO1B1, SULT2B1, TOP2A, TOP2B, UGT1A1, WNT5B

Column: NIHMS467280-supplement-3.xls-Supplementary_Table_2-Unnamed_2; nihms467280.nxml--Gene
Caption: the DNA samples showed chromosomal abnormality by GenomeStudio (Illumina). Results in Figure 2 and **Table 2**  Significant SNPs (P<0.01) associated with disease free survival in 154 AML patients of European ancestryABCC3SLC28A3DCKRRM1GSTM1MSH3GSTT1SLC22A12NT5C2SLC25A37RRM2BWNT5BP2RX1
Genes (13): ABCC3, DCK, GSTM1, GSTT1, MSH3, NT5C2, P2RX1, RRM1, RRM2B, SLC22A12, SLC25A37, SLC28A3, WNT5B
